Paper: PMC11771603
Gene lists read by software from the paper's tables and supplementary files (Rummagene). Names were converted to human gene symbols, whatever the organism studied; row order is not kept.

Column: medi-104-e41331-s001.xlsx-S1-Unnamed_1; medi-104-e41331-s001.xlsx-S2-Unnamed_1
Genes (72): ADA, ARTN, AXIN1, CCL11, CCL13, CCL19, CCL2, CCL20, CCL23, CCL25, CCL28, CCL4, CCL7, CCL8, CD244, CD274, CD40, CD5, CD6, CDCP1, CSF1, CST5, CX3CL1, CXCL1, CXCL10, CXCL11, CXCL5, CXCL6, CXCL9, DNER, FGF19, GDNF, HGF, IFNG, IL10, IL10RA, IL10RB, IL12B, IL13, IL17A, IL17C, IL18, IL2, IL20RA, IL22RA1, IL2RB, IL4, IL5, IL6, IL7, KITLG, LIF, LIFR, LTA, MMP10, NGF, NRTN, NTF3, OSM, S100A12, SIRT2, SLAMF1, SULT1A1, TGFA, TNF, TNFRSF11B, TNFRSF9, TNFSF10, TNFSF11, TNFSF12, TNFSF14, TSLP

Column: medi-104-e41331-s001.xlsx-S3-Unnamed_1; medi-104-e41331-s001.xlsx-S4-Detailed_information_of_instrumental_variables_used_in_the_reverse_MR_analysis; medi-104-e41331-s001.xlsx-S5-Result_of_the_Cochran_s_Q_test_and_the_MR-Egger_intercept_test_in_the_reverse_MR_analysis; medi-104-e41331-s001.xlsx-S6-Unnamed_1; medi-104-e41331-s001.xlsx-S7-Unnamed_1
Genes (5): CX3CL1, GDNF, IL2RB, LIFR, TNFSF10
